Source: Rummagene, which extracts columns of genes from supplementary tables. Genes are given as human symbols even where the study used another organism, and not in the table's order.

Genes (7): AQP1, AQP2, AQP3, AQP4, AQP5, AQP8, AQP9
Column: fchem-06-00135.nxml--AQP
Caption: translocation of AQP2 from intracellular vesicles to the apical plasma membrane (Nielsen et al., **1**)  Key roles of AQPs involved in cancer invasion and metastasisAQP1AQP2AQP3AQP4AQP5AQP8AQP9

Paper: PMC5996923
